Paper: PMC5995932
Gene lists read by software from the paper's tables and supplementary files (Rummagene). Names were converted to human gene symbols, whatever the organism studied; row order is not kept.

Column: 41598_2018_27189_MOESM3_ESM.xlsx-Sheet1-Supplementary_Table_2_Known_asthma_genes_from_a_recent_review_of_asthma_Mathias_2014_that_overlap_with_genes_in_our_RNAseq_data_sets
Caption: on the development set using: (1) other classifiers tested in our machine learning pipeline, (**2**)  Supplementary Table 2
Genes (69): IL18, RAD50, TAP1, C11orf71, PBX2, CXCL8, NOD1, IL2RB, GSTP1, SPATS2L, CCL5, HLA-DRA, DAP3, TLE4, CFTR, HLA-DQA1, GSDMB, IL6R, PHF11, ORMDL3, HNMT, SLC22A5, IL15, TIMP1, ACO1, TLR4, OPN3, IKZF4, TLR2, CD14, HLA-DQB1, IL33, IL5RA, ACP1, DEFB1, IRAK2, HLA-DPB1, CHML, DENND1B, NDFIP1, SMAD3, RORA, HLA-DPA1, CRCT1, IL1R1, C3AR1, IL1B, ALOX5, C3, HAVCR2, ADRB2, STAT6, HLA-DRB1, IRF1, PDE4D, GATA3, HLA-DOA, GSTT1, IL1RN, SERPINA3, SPINK5, VDR, TGFB1, CCR5, CYFIP2, GAB1, CDK2, PCDH20, ACE

Column: 41598_2018_27189_MOESM2_ESM.xlsx-a_Asthma_over-expressed_genes-Supplementary_Table_1_a_Over-expressed_genes_in_asthma_cases_compared_to_controls
Caption: Differential gene expression analysis by DeSeq223 showed that **1**  Supplementary Table 1
Genes (1571): LOC728743, RCAN3, SELENOO, DIP2C, RGMA, ORAI2, SHANK3, SYTL3, PYROXD2, TFF3, HSD11B2, RABL2A, PAX3, ATP6V0C, HLF, APOBEC4, ZNRF3, FANK1, MXRA7, GNAL, MTSS1, TRAF3, EID2, WHRN, RASA3, DLEC1, TMEM254, USP2, TRAPPC12, TSLIG3C, CFAP43, CIB1, ZNF837, ZNF395, ZNF768, MAST2, KNDC1, PRSS12, TYSND1, DPH1, SLC16A11, PIN1, SDF4, JOSD2, PRRC2B, TSPAN8, DRC9, TPPP3, CHST6, SAXO6, AKT3, MUC15, CARD10, MAPK15, PPP1R3F, BTBD9, PLEKHS1, CCDC138, PPP1R37, IGSF10, ZNF414, PTPRN2, GLB1L2, RBKS, CEP170B, ULK2, MAPK8IP1, CCHCR1, NDN, EDARADD, FOXJ1, ECI1, ISOC2, IYD, ABCA3, URB1, EP400, ERI3, CRIP1, PDLIM4, SYTL1, CNTNAP3, CLBA1, ATP6V1C2, MICALL2, C10orf95, USP11, CNNM2, APOO, STOX1, SNTN, TNS1, POLD2, CCP110, EPN1, TTLL1, COQ8A, MYBBP1A, SPRYD3, FBXL2, CEL, ZNF707, CPNE2, IL27RA, HSPG2, SLC27A2, KIFAP3, MGMT, PLTP, LRRC45, CENPB, HOOK2, CUL7, QSOX2, LGALS3BP, EFHC1, CEP78, CEP97, RSPH1, PEBP1, DNAL1, FAM216B, MTSS2, HES4, C2orf81, SMG6, EBF4, UCP2, ROM1, PPP5C, MSLN, NLRC3, CTNNAL1, RBM43, CLXN, AXIN2, CRTC1, TSPAN1, MAK, ZNF704, COL9A2, PAX7, FBF1, TRIT1, MCM2, DRC3, ABHD14B, CHST14, IRX5, CIMIP1, HSF2, ARMC2, SLC22A4, CFAP44, IQCK, ATP5IF1, B9D2, MKS1, NWD1, PPP1R35, MZF1, P4HTM, COBL, SAMD1, KLHDC9, LYRM9, EXD3, TEKT1, BBS4, FAM229B, LRRC26, FAAP20, ARMC3, FAM3A, EFNB3, RAD9A, BRF1, FAIM, DENND2B, TSR3, RASSF6, PFKM, H2BC18, DNAI4, AGR3, SLC25A4, RGL1, MAP3K14, NBEA, ZNF440, FBXL8, LFNG, AKR7A2, ATP6V0A4, DYNC2LI1, TELO2, PSIP1, DPYSL3, SLC4A8, TTLL5, MFSD2A, WLS, IFT122, FN3K, MAZ, LZTR1, BOD1, EEF2K, SERPINB11, IRF2BPL, ULK4, DNAH5, CTU1, CDCA7L, RHOBTB2, ASB1, NUCB2, ANKK1, ZNF385A, PTPRU, SCAMP5, SPATA6, FBXL15, PPP1R16A, PTPMT1, DNAH12, ALDH3B1, TM7SF2, CYB561, DCBLD2, ZFP3, ZDHHC1, MARCHF8, PLEKHH1, RIOX1, LSS, TP63, TSNARE1, AP3M2, ASCL2, CYP4B1, BMP7, IFT57, IDUA, CTXN1, MORN2, ARVCF, SACK1F, PLEKHA4, ALKBH5, SGSM1, OGFOD2, C1orf35, SLC22A23, WDR83, SNX29, TCTN2, SOX2, ANKRD9, MSI2, JADE1, TCEAL3, PLXNB1, SYT5, SLC13A3, IGSF8, EFHB, SIPA1L3, PTPRF, BAHCC1, CABIN1, PIGQ, TP53BP1, ENDOG, PSENEN, CFAP73, B3GAT3, SMPD2, PAIP2B, HACD4, KIF3B, PABPN1, TFPI2, ABCA2, NPM2, TIGD5, LRTOMT, NFIC, TNRC18, FAXDC2, ALKBH6, PELP1, SH2B1, PDE4A, H2AX, USP31, CTBP1, IL5RA, SGCB, AKAP6, THNSL2, ITGB4, EPHX2, HIGD2A, ANKRD42, OGFOD3, CCDC191, BPIFB1, TEF, TSTD1, CFAP298, ZNF747, FBXO27, PLPP2, DNAH9, MRPS26, PRKAR1B, DZIP3, MAOB, CCN2, CCDC146, ZNF503, TMEM109, NHERF1, MAP3K19, MACF1, TMEM94, BTBD3, CAPN9, CEP126, FHAD1, TRIM28, ZBBX, AP2B1, CDC14A, LZTFL1, GRTP1, CFAP45, FBXO36, KCTD17, APOD, MT1X, NPIPB3, WDR35, UBXN11, STEAP3, TMEM231, PLEKHB1, CFAP144, NUDT3, SMYD2, TAF6L, TMEM213, UGT2A2, DMPK, CHID1, NOP53, RAB36, PTRH1, C8orf82, PKN1, ENKUR, PYCR1, PARD6G, CCDC157, ATP13A1, IBA57, SANBR, WDR90, NOA1, SLC12A7, ZCWPW1, EYA1, GLI4, NEK8, PROM1, ROGDI, PTK7, WNT5B, PTPRT, BBS12, TOGARAM2, GLIS3, PARP10, DALRD3, CETN2, ASMTL, MYCL, SLC33A2, EML1, PITPNM1, PPDPF, ABCC10, CELSR1, FKRP, ZNF853, NME4, ZNHIT2, PRR5L, CFAP276, DZANK1, FAM149A, LTK, RGS12, ERICH3, SSBP4, TMCC2, FOXK1, RAB40C, NHERF2, DNAAF10, SERPINF2, CDAN1, PRUNE2, PLA2G6, ERCC1, FMO5, SLC2A4RG, PAK4, MT2A, NDUFAF8, IFTAP, B9D1, CCDC88C, OCEL1, DDAH1, MED24, ING5, PNMA1, GHDC, ACTR1B, SLC38A10, COPRS, IFT74, GAS2L1, TCTN1, COQ8B, SYNPO, EVL, TNC, NCDN, ALKBH7, MCF2L, ACACB, MTARC2, REC8, TMEM190, ARHGEF38, MB, TMEM134, SQLE, NCKAP5L, MOSPD3, UBTD1, SCD5, SPATA33, ZNF496, CD8A, THSD4, PLCH1, ZNF629, ANOS1, CTSF, ZNF688, THBS3, CITED4, ZMYM3, ENKD1, NEK11, DRC2, CIDEB, LMCD1, DNAAF19, LRRC61, SCAF1, XRCC3, IFT88, MAPRE3, LRRC27, SPMIP6, FAM131A, USP13, TRMT9B, RPGR, SEC14L5, CHCHD10, CEP250, DNAAF5, MACROD2, TMPRSS3, NELL2, SLC27A3, PLCB4, TTC7A, CCDC57, TRPM4, CAP2, ASPSCR1, C11orf16, KATNIP, TSGA10, BOC, SLFN11, TKFC, CAD, METRN, ZNF787, SNCAIP, DYRK1B, DENND6B, EFHC2, DUOX1, FGGY, AMN, RABL2B, NCS1, NBPF1, FANCF, FADD, WNT3A, AUTS2, PEMT, P4HA2, ACSF2, ACOT2, S1PR5, RFX3, CFAP206, MCAT, DAW1, QTRT1, METTL26, DNAH2, ATXN7L1, CFAP126, LRRC23, TMEM98, IFT54, ZNF865, INPP5E, TXNDC5, BCAM, VKORC1, GSTA2, SELENOW, MS4A8, LRP3, DNAAF3, ZBED1, EMC6, GDPD5, SREBF2, PEX14, IFT56, WNT9A, MLF1, OSCP1, HIC1, TEDC1, SCARA3, TTC12, MTA1, NEK6, RHOBTB1, TUBB4B, DNAI7, ZBTB45, ARHGEF18, TAB1, LIAT1, GALM, ANKMY1, WRAP53, RITA1, HES6, PCP4L1, CYB5R3, NPEPL1, ABHD6, SCNN1B, CEP89, ZNF608, DEXI, ENPP5, PRR7, TRIM56, TULP3, DIAPH2, SLC25A10, UNC93B1, PRDX5, CHST9, EEF2, MAGED2, ATG9B, TCF7, COG1, RDH14, SLC7A1, IRX3, XYLT2, AK8, LRRC46, PCM1, IFT27, PODXL2, KIF24, TRIM32, SCGB2A1, HSF1, NHLRC4, KLHDC7A, PYCR2, MOCS1, DNAL4, SPAG6, ECT2L, B3GALT6, TTLL10, KIF19, C20orf96, PDXP, IGFBP5, MIEF2, IFT70A, VSTM2L, DNPH1, MGLL, CES4A, CAPSL, TFAP4, TRIP13, OPLAH, DNAJA4, TRAPPC6A, KIF3A, KIAA0319, DMD, NAGLU, GALNS, SEMA5A, SLC67A1, SPATA7, RUVBL1, PRAF2, B3GNT9, CACNB3, C7orf57, CYP2F1, WDR73, ZNF219, ODAD4, CFAP20DC, LOC728392, GAS2L2, XRRA1, NUDT16L1, PWWP2B, LAGE3, MICAL3, P3H3, XPNPEP3, SMPD3, CEP162, NR2F2, BTBD2, PARVA, UFC1, KREMEN1, PRR15, KCNH3, TMEM150C, RABL6, SULT1A1, PRR29, LOXL1, SNAPC4, KIF9, DNASE1L1, FBXL14, PKIG, CACTIN, GLTPD2, NAF1, BBS5, TECPR1, CROCC, MRPS31, C3, SNCA, ZNF469, STIMATE, KATNB1, SORBS3, TP53I13, LIG1, GPX4, PDGFA, FBXW9, TRADD, TPGS2, TMEM175, DMTN, GGA1, LAMB1, WDR5B, ZNF696, CCDC81, CYB5D1, FOXP2, PCNX4, CIMIP2B, FLYWCH1, PAQR7, ADPRHL1, MT1E, CCDC24, IFT22, OVCA2, NPHP4, BBS1, TMEM120B, SVEP1, HDAC11, MAPK8IP3, STK11IP, LRFN4, NGEF, LSM4, DNAH7, WDPCP, CCDC60, THOC3, EML2, MED25, NUDC, TNFRSF19, EFCAB6, TRPV4, LRRIQ1, RNPEP, ODAD2, VWA2, RAB40B, SNED1, KIAA1549, IVD, SHROOM3, MCRIP1, RAB3B, SPEF2, NAA40, PSPH, SAMHD1, KCTD1, KCNE1, TCEANC2, H1-10, POC1A, SLC25A22, NGFR, ADARB2, LRRC56, SUSD3, IRF2BP1, FBLN5, SLC7A4, TUBA4B, PIK3R2, ZMYND10, ZNF777, SLC41A3, CTDP1, RGCC, JMJD8, DHCR7, DUSP23, NGRN, CFAP69, TBX1, UNC119B, CFAP95, VWA7, RSPH3, ANKRD11, GBP6, SIVA1, SDHAF1, ACKR3, SACK1E, STRA6, PIERCE1, TMEM178A, NEIL1, TUT1, MTR, SLC39A13, PRR12, NEK1, TP73, CCDC106, CDHR4, BCL2, PECR, ADGRL1, TRIM8, SELENON, ACAT1, CSTPP1, TSPYL5, MAB21L4, UTRN, DNAAF2, VWA3A, MVB12B, HEY1, ADSS1, EXOSC6, PEX10, VMAC, B4GALNT3, CIPC, CTTNBP2, DMRTA2, RSPH9, TMEM25, EMC10, DPCD, DGCR6L, SLC25A1, DHRS11, MYPOP, CYP27A1, CFAP184, PPP1R26, NCALD, KMT5C, ZNF474, SPR, POMT2, PHF7, NTN1, CCDC74A, PPP2R3B, CFAP263, ARHGEF19, COL6A1, TTLL4, ANKS1A, CYP2B6, CPSF1, HMGN3, DTHD1, LDLRAD4, CCDC61, DPY30, TMEM143, DRC1, PHYHD1, PANX2, TNS3, NME7, CFAP300, NEURL1B, CRACDL, NCOR2, CES2, DNAJC27, FAM50B, BMERB1, SPAG16, LGALS9C, NR2F6, NFATC1, KIF27, CDT1, CSNK1G2, ZNF626, MEGF8, AP4M1, NDUFAF3, ANKZF1, ACSS1, SERTAD4, ZFP41, CNTRL, ARHGAP39, CSMD1, PROS1, FAAH, TRAPPC5, ZNF358, SPATA18, GNA11, LRWD1, PPIL6, DECR2, CPTP, HYDIN, HDAC10, TUB, GIGYF1, SFXN3, SP8, IGFBP7, VCF2, DCXR, ODAD1, APCDD1, ENDOV, MXD4, TMEM256, NME2, GAL3ST2, SYNGAP1, AK7, LDHD, CCDC40, BICRA, CCDC34, ZDHHC24, ICA1L, CCDC190, SLC25A38, ALDH1L1, CX3CL1, DNAJB2, STK33, DHODH, DNAH6, ARL3, MAP1A, CHST12, TIMM17B, CIT, ARHGEF17, WDR38, CEP68, COL7A1, SETD1A, CLPP, MYG1, CHLSN, DOHH, ZNF764, SIAH2, CAVIN3, CASZ1, ALDH4A1, IGF2BP2, WDR31, PRMT7, IL17RE, PLEKHG4, RIBC1, CFAP20, TMEM129, KLHL6, CFAP90, DDX51, CDS1, TMEM132A, MAP9, ODF2L, RHPN1, EPHX1, MID1, PLK4, DNER, ALDH16A1, CEP85, GLIS2, PITPNM3, KIAA0753, COL4A5, ZNF607, BCL7A, LMLN, BORCS6, DRC4, RND2, HSD17B13, RFX1, SIX5, ABCB11, FBXO31, DNAI2, ITM2C, SESN1, DIS3L, SLC25A23, CBX7, LRP5, CYP2S1, IQCE, ZBTB4, KCTD13, NT5DC2, CIBAR2, NISCH, FAM161B, UPF1, GPT2, SLC1A4, DNAH10, L3MBTL2, KLC4, ZNF703, ACBD7, CHST10, TUSC1, FUZ, BAIAP2, ZFYVE28, NINL, FTO, LRRC73, PRICKLE3, TRIM3, CC2D2A, CEP83, MDC1, ISYNA1, ADCY2, SCMH1, CABCOCO1, RNF187, TMT1A, LCA5, GNA14, TREX1, IDH2, CLDN3, FAM13A, CLMN, CGNL1, PARP3, PCYT2, NME5, C12orf75, TPRA1, CFAP410, DRC11, NSUN7, IFT81, IFT172, SCAMP4, PPOX, PABPC4, D2HGDH, SLC25A14, SAXO2, TRIM41, FKBP11, NUDT14, NME3, DNALI1, TMEM223, G6PC3, PAQR4, SPG7, C12orf76, TUBGCP2, CIMAP1B, TCEA2, PEX39, PALMD, ZNF3, PHTF1, ABHD12B, CAPS, BAD, MRPL4, LCK, ECHDC2, ABHD17A, TEKT2, CDC42EP5, DNLZ, MATCAP2, CBY1, PCED1A, VEGFB, CDK20, FGF11, MAP1LC3A, HIRIP3, COL21A1, CEBPA, TMEM259, NQO1, FIZ1, ARMC5, PNKP, CCDC66, RPL13, DYNC2H1, CES1, ADA2, PKD1, PRXL2C, SRGAP3, FOXN4, ARMC9, SEPTIN8, PCSK5, FAM174A, COG7, RCCD1, ARL2, JAG2, CFAP221, USP21, MRPL41, CBX8, ESPN, CHCHD6, WDR18, SLC41A1, ASIC1, IQCB1, SYNE1, DNAH3, BBOF1, MSH3, RAB11B, NFIX, ZNF653, IK, ZCCHC3, LIPT2, HSD17B8, LIME1, BLVRB, BCAS3, FAM171A1, GSDMD, C2CD2L, CPLANE2, SDK1, TTC22, SERPINF1, STK36, ZC2HC1A, SHANK2, C18orf32, TRAPPC9, FDXR, RRAS, TUSC3, STK11, CMIP, TBC1D8, CUEDC1, MPV17L, ODF2, LONRF2, PCSK6, TMEM67, CMTM4, SELENOH, ALMS1, CEP164, CDC20B, ZNF628, IFT46, STOX2, LDLRAD1, PDF, PAQR8, ANG, CEP41, TTBK2, DUSP28, PHPT1, CHPF, ANKRD35, MLXIP, MIPOL1, TCTA, CEP120, SNAPC1, TCEAL1, NUDT7, DEGS2, P4HA1, CCDC170, DENND1A, WDR27, DCAKD, CDON, GCDH, RBM20, KLHL29, TOP1MT, AGBL5, TMEM141, CDC42BPG, IL2RB, ZFPM1, SULT1E1, REXO1, RAP1GAP, IFT25, RAB11FIP3, EVC, ABHD11, RPS6KA2, POLRMT, ABCB6, IGFBP2, OSBPL5, SERPINB10, SIGIRR, LTBP2, THOP1, YDJC, CIMAP3, TUSC2, MTURN, OSBPL6, TSNAXIP1, DAGLA, GRINA, SPAG17, SIRT3, MELTF, WDR13, TMEM9, MLLT6, ST6GALNAC6, ARMCX2, REPIN1, APBB1, CD6, ATP2C2, THRA, FAM107A, MAP1S, SCARB1, CAPN10, PYCR3, CDHR3, RRAD, LTBP3, CEP290, LONP1, ANKRD54, KLHL26, POLI, RFX2, PLAAT2, UPF3A, STOML3, POMGNT2, CFAP251, TMC4, CSPP1, ZBTB7A, IPO13, WNK2, MPST, SNRNP25, MACROD1, STPG1, WDTC1, WDR81, PFN2, PLEKHG7, AGPAT4, ZNF362, LIG3, KCNQ1, WNT4, AGRN, DYNC2I2, BBS9, HAGH, KBTBD6, PTPRS, RETREG1, SLC1A5, RANBP1, GPR153, LARGE2, ADCY9, ZSCAN18, SNTB1, SLC7A2, TRIOBP, PHGDH, GJD3, ZNF584, CAMK1, LRRC49, BRD3OS, PHC1, FAM53B, PDE8B, CD164L2, DST, TIPE1, CUTA, FAM81B, WDR19, IFT43, TLE5, DNAAF1, DNAI1, PACS2, DRC10, TPPP, CKB, LMTK3, TMEM216, KRT15, CERS4, GSDMB, CFAP91, SLC75A1, EPB41L2, WTIP, BSCL2, DYNLT4, TTC7B, WDR54, NRSN2, TSPOAP1, SPPL2B, AGTRAP, DNAAF11, POR, RBP1, DYNLT2B, INHBB, IL17RC, DMRT2, HAGHL, ACO2, MEX3D, ABHD8, CYB561A3, ZNF580, ZNF574, GGA2, GRAMD1C, RPGRIP1L, SLC16A5, HHAT, UGT2A1, MYORG, HOATZ, MIB2, POLQ, GLT8D1, TLNRD1, C1QBP, TMEM107, RHBDD2, GPR162, PACRG, PRRT3, ZNF473, GPX8, THTPA, LEMD2, CD81, CCNO, ACOT1, COG8, EPCAM, GET1, TBC1D16, GGT7, NAT14, CFAP36, SELENBP1, UBXN10, LAMC2, UBB, PTPRCAP, PROSER3, SLC49A3, SLC27A1, PLLP, MAP6, PPP1R36, POFUT2, SCRIB, SPHK2, LHPP, SLC52A1, CUL9, SFI1, ORAI3, TTC21A, RAB13, OBSL1, SLC25A29, NOL3, MNS1, LRFN3, UBAC1, PEX6, OBSCN, TCN2, IQCC, CFAP65, COQ10A, ANKRD16, CD99L2, ANKS3, MIPEP, ERICH5, SBK1, LRP4, DNHD1, EPB41L4B, SACK1H, DNAAF9, MUC2, JHY, NPHP1, TMEM138, CIRBP, HSPBP1, TMEM125, SAP30, GMPPB, IFT140, RAVER1, ZNF446, SF3A2, CCDC17, LRP11, VWA1, GAS6, MGAT3, BBS2, TENM4, DOCK1, ZNF444, DIXDC1, VWA3B, IFT52, RAB26, ANKRD37, BANF1, DDR1, LRIG1, SYT17, B4GALT7, ZNF428, B4GALT2, EBPL, GON7, MYB, H2AC25, C22orf23, BPHL, GRB10, IPO4, CMBL, COQ4, OAF, HHLA2, HEXD, SLC23A2, BAIAP3, DUSP18, GMPR, FOCAD, PASK, CLCN4, DLG5, NUMA1, ITFG2, SELENOM, RABEP2, KRABD3, OLFML2A, SPEF1, SUMF2, RSPH4A, TTC29, NUAK1, SLC29A2, ENOSF1, TUBGCP6, PLOD3, CFAP77, COL4A6, LGALS9B, SLC25A6, ANTKMT, TTC38, ROPN1L, C21orf58, CFAP52, SEZ6L2, DMWD, CRY2, TSKU, PLCH2, FARP1, EGFR, CYP2J2, PRPF6, DBP, ST6GALNAC2, DYNC2I1, DNAH11, GALT, GALNT18, ZNF579, TBCB, DNAAF8, TOGARAM1, DGCR6, SPA17, CD40, FBRSL1, SLC39A11, AHDC1, CST3, STUB1, SLC7A8, AGPAT3, SEMA4C, SLC39A3, THADA, NPTXR, IDNK, MCIDAS, KATNAL2, POGLUT3, TMEM61, TTC5, TMEM218, GLB1L, AK9, ARHGAP44, ZNF532, TMEM201, PLEKHH3, IFT38, LPAR3, ANKRD45, LRRC10B, GFER, ATP6V0E2, SPACA9, GATD3, RUVBL2, MAGIX, SOX21, NUDT4, RBM38, DRC8, CALML4, EFEMP2, RORC, CCDC78, TM9SF1, CES3, SIX2, DNAH1, SLFN13, SLC2A11, SOBP, CLSTN1

Column: 41598_2018_27189_MOESM2_ESM.xlsx-c_Asthma_under-expressed_genes-Supplementary_Table_1_c_Over-expressed_genes_in_asthma_cases_compared_to_controls
Caption: Differential gene expression analysis by DeSeq223 showed that **1**  Supplementary Table 1
Genes (1236): TARS1, ZNF518B, TM4SF1, NTS, SPTLC1, CEP85L, KLHL15, CCNB1, TXLNG, BTBD10, ATP11B, FUT1, PPP2R2A, EXOC1, MAP2K4, HMGCS1, STXBP5, BRMS1L, RAP1A, CALU, SPRR3, PSMC6, OSTC, LRP12, LRRC8C, TMEM139, TMEM33, FBXO28, MYOF, RASA2, THRB, ADGRL2, RAB18, S100A2, TAF12, CCSAP, ASPH, OCLN, PRPF18, SLURP1, SFT2D2, STK17B, USP32, SLC4A7, DUSP10, PGGT1B, PPIP5K2, PRKAA2, PLAT, FNDC3B, AP1S3, ESRP1, WASHC4, TMBIM1, CLDN12, ZNF292, CXCL8, TUFT1, CDC25B, YOD1, PPP1CB, F3, RORA, DAB2, PALS1, SUB1, PIK3C2A, SH3GLB1, SCD, PGM2L1, LYPD3, KGD4, PLS3, LTBP1, CAV2, ANKHD1, FBXW7, CAMSAP2, MYO5A, RAET1G, ITPRIP, S100P, TM9SF3, KRR1, ATXN3, MAL2, BLNK, PPP3R1, MAP4K4, ITSN2, ANKRD36, TRMT10C, MALT1, RAB10, SLC6A14, ARF4, OAS1, MBOAT2, ATP10B, ZFAND2A, GADD45A, BNIP3L, PACC1, ERBIN, CLDN1, BLOC1S2, HSPB8, PSMD5, WDFY3, OSBPL11, SAMD8, SCYL2, FAM3C, FBXO34, RYBP, ERRFI1, SCEL, VPS26A, OTULINL, SOX9, PDCD4, GOLGA4, B4GALT4, RAB9A, LRRC4, KRT6B, LPCAT2, RALA, TCIM, UBE2E1, MGST1, MIER1, TAOK1, GNPNAT1, AP5M1, ZFC3H1, SPINK5, DDX52, ABHD13, S100A14, MYO6, PTBP3, SRP19, DSC2, COXFA4L3, ABCA12, PSMB2, TXN, DIP2B, MAPK1IP1L, UBASH3B, ZNF185, TRAM1, CLIC4, NETO2, MANF, AGFG1, HSPA5, RANBP6, CSTA, PON2, BCAT1, RP2, FOSL1, CHST2, RLIG1, CCNYL1, PFKFB2, NIPAL1, PGM3, MPZL2, OSMR, IFNGR2, PHACTR4, IMPA1, SLC35F2, GALNT3, RAB1A, MAPK6, SLC10A7, LYPLA1, ATL3, ERP44, MREG, MZT1, SLC30A6, KRT4, ANXA3, CXCL6, PLA2R1, L3MBTL3, PRSS16, MRPS6, CHIC1, EMP1, CDK19, CTSL, CBFB, SLC1A1, SHISA2, CRNKL1, ZNF431, PRRG4, ITGB8, SPRR2A, ARHGAP5, RAB14, MAOA, CKS2, LURAP1L, CCDC90B, DEFB1, KRT6A, HSPA13, SLC39A10, GPRC5A, LGALSL, ST3GAL5, ANKRD22, ARL15, GRHL3, CYB5R2, ECT2, PKP2, TMSB4X, ZDHHC13, ACER3, ERI1, ZNF143, TINAGL1, PRELID3B, PERP, NR4A2, NAPEPLD, CSTF2, CCDC9B, CHMP2B, MED13, LACTB2, ARPC5, DCUN1D1, SYPL1, PTPN13, SNRPB2, CLINT1, ITGA2, ARFGEF1, GAN, NR1D2, TMED7, STEAP1, RHBDL2, PUS7L, ELMOD2, SVIL, SERINC1, FBXW10B, PHACTR2, PICALM, TMEM87B, TGIF1, SLC12A2, HOOK3, SACS, SERPINB7, SLC12A6, DOCK4, EIF4A3, PTP4A1, KCNN4, ARL8B, RCAN1, FCHO2, TUT7, SIKE1, CTTNBP2NL, CPEB2, VPS4B, NCOA7, UGP2, KRAS, EEA1, HEPH, TGM1, CPM, ARID4B, ATP6V1G1, PRDM1, GALNT7, TMEM41A, GAB1, RBMXL1, RAB27A, HYCC1, RLF, SERPINB4, VNN1, ID2, OVOL1, CLDN4, ITPRID2, CHUK, SDCBP2, ELF1, SPAST, CNN3, NUP50, SSR1, MBD2, ARRDC3, CHML, CYP2C18, SH3BGRL2, GGCT, MAGT1, MYC, RPS6KB1, EPPK1, CEACAM1, TLCD4, CDC50A, ARL4A, TENT5A, TRIM16, RESF1, CAPZA1, CPA4, BPGM, SNX6, GK, EIF3J, USP15, GNAI3, ZC3H12C, CARD6, ZNF460, XPO1, HIVEP2, DNAJB6, SMIM15, CD2AP, PNRC2, CCNG2, PLXDC2, SEL1L, PCNP, S100A10, SMAGP, KPNA4, RELL1, HIF1A, PSMD12, CDC73, RANBP9, GOLT1A, FZD5, VBP1, KRT10, OTUB2, PGM2, LRIF1, CEMIP2, ACER2, PHLDA1, SESTD1, CCDC88A, DOCK5, POF1B, MAT2A, UBE2J1, GAREM1, EXOC5, PPIL3, RAB5A, SGPP1, AFF4, LAMTOR3, MXD1, ZCCHC10, CASP7, SPRR1A, RSL24D1, RFK, CMTR2, PLA2G7, GULP1, ERO1A, SMNDC1, CFL2, CALB1, SLC43A3, RCBTB2, PMP22, SKIL, AEBP2, VDAC2, VGLL1, MOSPD1, UBE4A, ATP11C, CD58, GRHL1, GTPBP10, TRPS1, SREK1IP1, LCOR, SYNJ1, OXR1, SBDS, GSTA4, CNIH1, HERC4, SYTL5, MRPL50, RALGPS2, BCL2L15, BMP3, SLC44A2, SRSF1, USP25, ARAP2, PMAIP1, CDKN2B, APOBEC3B, WASL, UBE2V2, PLEKHA2, GMFB, TMEM106B, CPEB4, MACC1, ANKRD50, TBC1D23, RTKN2, SLC38A2, SPOPL, RGS1, PPM1B, ZNF260, ATP13A3, TUBB3, HIGD1A, TPM3, CUL3, KRT13, CLEC2B, MTAP, S100A11, ID1, USO1, EFNB2, LTN1, SEPTIN10, CMTM6, SWAP70, MARCHF2, ETF1, RNF141, CP, KCTD6, SAMD4A, SERPINB1, MCU, MIB1, ZNF117, C1GALT1C1, FPR3, INTS6, OTUD6B, DNAJB1, PSTPIP2, SPCS2, AFG2A, ELOC, PARD6B, RIPK2, A2M, MAB21L3, PJA2, ZNF468, UBAP1, TPRKB, SDCBP, CNEP1R1, RND3, TICAM1, SLC28A3, ESR1, GLS, SOS2, WAC, RAP1B, DCTN6, SAT1, CDC42, CYB5R4, UGT8, DTWD2, MYEOV, ETFRF1, VAMP7, FAM120AOS, LAMP2, MAGOHB, ST3GAL4, TOMM70, RDX, SLC18A2, CLTC, SLC5A3, TMPRSS11D, PGRMC2, TMEM41B, SDS, YWHAZ, SORD, CXCL2, SPIN4, STEAP4, ZNHIT6, PCMTD1, DUSP4, H2BC12, KLF3, PPM1D, SLC19A2, PEX13, BMPR2, DMXL2, COBLL1, TFRC, NFAT5, HBP1, ETFA, UBLCP1, RGS10, HNRNPH3, DHRS9, USP3, PLS1, IRS1, MIMS1, PPP1CC, ELAPOR2, LYPLAL1, DCP2, AGL, NCK1, TRAPPC6B, ABI1, UBXN8, KLF5, FXYD5, DHX15, SP1, ITGB1, STAG2, IL18, LY6D, MMP1, RAB21, ABRACL, KIF5B, ACVR2A, AKTIP, ARG2, F8A1, FRMD4B, TACC1, TNFAIP3, SORBS1, LHFPL2, NSF, ZNF654, MAP3K5, APOBEC3A, MCTP1, PIGA, ARHGAP10, TMCC3, KLHL24, RAB27B, DNTTIP2, UHMK1, STK26, PKP1, IQGAP1, BIRC3, CDR2L, USP38, GDPD3, HPSE, ALDH1A1, MMP7, BZW2, ITPR2, LLPH, SNAP23, PRRG1, TMPRSS11A, F2RL1, CDK6, OXSR1, ARPP19, TGFB2, MMADHC, UBE2W, POLB, ARFIP1, MOSMO, LPAR6, LMBRD1, CHMP1B, TBL1XR1, AGA, RNF139, SMC4, TMEM87A, LYSMD3, LDHA, ITGAX, DSG3, PTPRZ1, CBR4, MARCHF4, MS4A7, QTMAN, TPD52L1, AP3S1, RBMS1, PANK3, ERGIC2, MGAT4A, SAMTOR, SOWAHC, CEP15, ZNF148, ACADSB, SLC36A4, SLMAP, VCPKMT, IRAK2, PDP1, GALNT1, RAP2C, FMR1, C1D, JOSD1, CA2, SAMD9, PTPN12, HRH1, PURB, PPP2CA, TMEM79, PLSCR4, SLC37A2, DENR, ADAM10, CAPZA2, TIGAR, TMX1, ATF1, APC, TNFRSF12A, LIG4, ME1, PLAU, CREB1, SPIRE1, SCGB1A1, GLTP, LMO7, EXOC6, SP6, ATP5MK, RCHY1, RAPH1, DLG1, ACOX1, FGFBP1, SHOC2, RAB22A, SEC23A, STRIP2, PDLIM5, SNX27, UBE2K, PRSS3, AURKA, PRKAR2B, CLPX, SEC61G, MAP3K1, PPP4R3A, NCOA4, CCPG1, RAB11A, PDZD8, DYNC1LI1, IFNAR1, FERMT2, DR1, ADGRF4, ABHD5, PLK2, IRAK4, HSD17B3, CERS3, RBM27, DUSP5, ATL2, NMD3, CDC42SE2, CENPN, PSMA3, DEPTOR, PPP1R12A, ADAMDEC1, MET, MFN1, CYP4X1, C6orf62, ARL6IP1, TUBB6, STRN, TOPORS, LIN7C, CTR9, SLC10A5, TPD52, HECA, ABCA1, SSR3, LIPA, UBE2D3, ARPC2, SPIN1, SACK1C, CD44, TAF13, TOP1, SQOR, LRRFIP1, ATP1B3, CLOCK, DNAJA1, CAV1, NCKAP1, LAMA4, FRS2, TMEM161B, CYP2E1, ARHGAP20, HYCC2, CMAS, IVL, DSG2, BACH1, MYD88, ZBTB38, SRSF3, BLZF1, A2ML1, LARP4, MKI67, GSPT1, ZNF770, SRPK1, PHF20L1, IREB2, TET2, MAP1LC3B, ATP6V1A, TAB2, SLC52A3, TIAM1, XRCC4, EIF1AX, CLCF1, CD55, ACP5, CNIH4, GNA13, CBX3, ATOSA, DTX3L, PPARG, SLC40A1, NBEAL1, ADAM9, TSLIG3A, TRA2A, SERPINB8, GDAP2, SLCO1B3, ATOSB, SGMS2, PTK6, LRATD2, DNAJB9, AHR, GOLT1B, KLHL2, CXADR, YES1, MAN1A1, SCOC, MANSC1, NUS1, ZDHHC21, STEAP2, FRMD6, CCDC59, RPH3AL, REEP3, SLC44A5, CHST4, SPPL2A, NDFIP2, GLRX, TGFBI, KCTD9, RO60, ATP1B1, LANCL3, SPCS3, GPR37, SLC38A9, UBA6, SEC24A, ZNF189, PDE5A, EDEM1, SGTB, SH2D1B, TIMP3, CD109, SCFD1, CA13, FAR1, NCOA3, CHD1, KLF10, PLOD2, CD84, DDX21, MOSPD2, KLF6, GJB4, DCPH1, NT5C2, RABL3, TRNT1, ASPHD2, THBS1, RCOR1, ZNF207, ATP6AP2, SMAP1, MBNL1, SPRY4, IER3IP1, MTHFD2, TMTC1, MDFIC, DNAJC25, SYNM, MED4, IPCEF1, DNAJB14, TGFBR1, TFPI, TDG, FAT1, SYK, PAPSS2, VEGFA, NCEH1, FLVCR2, PDE4B, CHPT1, TWSG1, MMP13, SP3, SLC9A2, PNP, CSTB, ABCC9, CATSPERB, NBPF14, KHDRBS3, STK17A, PHTF2, XDH, CAP1, STXBP3, GCOM1, EIF2S1, CHM, DSC3, GLRX3, SRP72, BHLHE40, SOCS6, ACAP2, SDR16C5, ZFAND6, LAD1, IKZF2, SMOX, RC3H1, PDLIM2, NFKBIA, MED13L, TFG, CORO1C, BMAL1, ZNF165, GRAMD2B, ITGAV, APAF1, CLCA4, NPC1, HS2ST1, DYNLT3, WDR26, CPD, MIER3, PAM, ACTG1, CCN1, GABPA, CLEC7A, TDP2, ETV4, LNPEP, PITPNC1, PUS10, S100A16, SC5D, STRN3, SNX18, C2orf69, POU2F3, RRAGC, AMMECR1, GDPD1, SPECC1, LYRM1, BAZ1A, BMAL2, ITCH, GTF2A2, ACTR3, PSMC2, FRG1, CXCL1, GLA, YWHAG, OSBPL8, SNX16, APPBP2, PTAR1, ELL2, CD86, TTC13, ARL5B, HK2, GPNMB, YPEL2, NUFIP2, GM2A, STK38, ACTR2, FEM1C, DEK, EAF2, PKN2, PI3, ZMPSTE24, NAA50, KPNA2, ZSCAN31, VTA1, SRD5A3, NRIP1, FABP5, UGCG, WDR72, SPTY2D1, TNPO1, CYLD, TBC1D15, SLC30A7, FBXO32, SLC7A11, RPP30, DCUN1D3, TXNL1, NSG1, HOMER1, TCEAL9, PLEKHF2, NFE2L3, MKLN1, SERPINB13, NXT2, TMX3, ARMC1, TMEM167A, ANGPTL4, PPP6C, ZNF552, CLCA2, CREB3L2, IPPK, FHL2, TNFRSF10D, TXNDC9, CTH, RNF13, COQ10B, ALG6, POLR2K, HBEGF, FAM91A1, CCNC, QKI, ZC3H15, EREG, JARID2, STK38L, BAZ2B, NFYB, CCRL2, HNMT, MAP4K3, CYCS, CUL4B, GNG12, ANKDD1A, SHISA9, PHF6, E2F2, PLXND1, USP53, IFI16, EDIL3, YTHDF3, FERRY3, MAN2A1, NPAS2, TGFA, SLK, RIOK3, SPDL1, RAB8B, SS18L2, PDCD10, GNE, CCDC186, NMU, OSTM1, ZDHHC20, TMED5, DDX3X, SPAG9, TMEM64, GPR87, GABRE, UBXN2B, DIPK2A, ARPC3, TPM4, MFAP3, DGKA, RMND5A, NPEPPS, GALNT5, PPP1R15B, CYP4F3, SLC35A5, XKRX, TVP23B, NAPG, FREM2, ANXA2, CTSV, HDIP1, SERPINE2, MSR1, NRP1, SLC38A1, KYNU, SPTSSA, IFRD1, SMC2, CYRIB, TRIB2, GPCPD1, IFNGR1, PPP2R1B, TTC39B, PPP3CA, PLBD1, RUNX2, TOR1AIP2, HS6ST2, PRRC1, STX3, ENPP4, RIT1, FRK, TCN1, LIN54, FBXO30, IBTK, NRIP3, RPS6KA3, RABGEF1, RNF19A, SLC16A6, ANXA1, KAT2B, NBN, TOB1, TBK1, PLIN2, RB1, NECTIN4, UBTD2, CD68, SERPINB5, ADRB2, SUCLA2, FAM135A, TF, LIMCH1, FRYL, SGK1, ALDH3B2, RAP1GDS1, RNF11, PEX11A, HR, HPGD, DKK1, LMBRD2, ZRANB2, ZMAT3, ASNSD1, FGFR1OP2, PARP9, NEDD4, PRC1, LEO1, B4GALT5, BCL10, NR3C1, EPHA2, ZNF217, KDM6A, TMOD3, BCAP29, NFYA, BZW1, STS, TWF1, REL, MED21, EPB41L5, SLC16A4, SLC16A7, ZFX, RALBP1, SOCS5, CASP3, NR4A3, BRWD3, PPFIBP1, SIRT1, RASAL1, ATP7A, MARCHF6, RAD21, DERL2, TES, PAK1IP1, DSEL, BIRC2, PIK3CG, KRT23, PTER, ZNF326, PVR, ETFDH, PNPLA8, MORC3, AMD1, DENND1B, PHF14, XIAP, CNNM1, B3GNT5, UGT1A10, GSKIP, TMEM165, MALL, TJP1, PPP4R2, C1orf52, GYG1, DIAPH1, TAOK3, STMP1, ARHGAP29, CXCL3, RAP2A, COPS2, EIF4E, ZNF438, RARS1, SELENOI, GTF2F2, TC2N, GPD2, SLC9A4, FOXN2, FAM241A, ABCE1, AFTPH, SYNCRIP, FGD4, CEMIP, MITF
